Source: Rummagene, which extracts columns of genes from supplementary tables. Genes are given as human symbols even where the study used another organism, and not in the table's order.

Genes (259): RAB39A, EPB41, GPX1, CD44, SHOC2, NAXE, RAB3GAP2, PRKAR1A, CAND1, PSMC1, HSPA8, UBAC1, SLC4A1, ANXA5, MAP3K5, PRDX2, NPEPPS, CCT3, YWHAG, TPP2, RAP1B, TSG101, PPCDC, LCP1, RAP1A, CCT2, HSPA6, DPP3, ATP7A, CCT7, ALAD, ESD, BCAM, TPM1, CMPK1, EPB42, PSMA1, SPTA1, TPI1, PSMB1, TKT, HEPACAM, PRKACA, NDUFS1, RAN, NUDT5, PIP4K2A, RP2, PRDX1, IST1, CUL5, FGB, RAP2B, RPS21, ICAM4, PSMB5, MIF, NIF3L1, RPL10A, YWHAB, ADD1, NUTF2, KRT9, FBXO30, GGACT, ADD3, HBG1, AQP3, PSME1, SLC14A1, CCT6A, AP2B1, OXSR1, BLVRB, VCAM1, PIEZO1, CAPN1, CLTC, ENO1, GANAB, ZNF831, GSS, YWHAH, SDCCAG8, NSF, CA2, TXNDC17, PPP2CB, THBS1, YWHAQ, PRSS3, BLVRA, H2AC21, HBD, CSNK1A1, ALDOA, RAC1, KRT1, SERPINB1, HBA1, H4C1, GSTO1, PSMB6, RPEL1, NDRG3, GOT1, PRDX6, ACP1, PSMA2, VCP, PEPD, TNXB, ATP6V1E1, GSR, CAPNS1, ENDOD1, OLA1, CCT4, FAT3, YWHAZ, SPTB, EIF4A1, EIF4A3, RAB10, GAPDH, PSMA7, USP14, EIF2S3, KPNB1, PSMB7, APEH, TXNRD1, S100A6, AHCY, MTAP, ANXA7, COPS6, GMPR, PSMB2, KEL, PSMC4, RAB5B, BLMH, ANK1, PREP, NCSTN, VCL, ATP5F1B, CA1, CISD2, COPS5, RTN3, TUBAL3, TGFB2, TUBB4A, PSMA6, CAT, ALB, ACTB, CPNE1, LDHB, BSG, AP2A1, PSMD11, GAPVD1, RTN4, MIS18A, CAP1, RHCE, PSMD2, CSNK2A1, KRT2, SLC30A1, LDHA, TENM2, CCT5, SERPIND1, VAT1, GLRX, ADD2, PURA, STOM, PSMA4, PNP, P4HB, NAPRT, KRT6B, SLC2A1, HPRT1, RPIA, PSMC5, GSTP1, F11R, FLOT2, ACLY, DCXR, FLOT1, HAGH, PSMA3, SLC29A1, GCLC, TMOD1, ACKR1, ABCB6, MYL4, SOD1, PSMF1, KRT14, RAB1A, DMTN, PSMB3, YWHAE, ANK2, TTN, RHAG, PSMA5, IPO7, LDLRAD4, ERMAP, GMPR2, GLO1, SELENBP1, S100A4, GLOD4, PDCD6, PSMC3, CPPED1, CCT8, CPNE3, GYPC, MPP1, ATIC, CD59, TALDO1, RAB8A, TXN, HBB, KRT10, CAB39, GDI2, FABP5, RPS3, MDH1, STK17B, SPTBN2, AHNAK2, ALOX12, XPO1, PRMT5, PLSCR4, COL12A1, ALDH1A1, AHCYL1, ATP2B4, CD47, ACHE, CBR1, TUBA1B, CYB5R3
Column: elife-92990-fig4-data1.xlsx-Data_S3_LiP-MS_Exp_1-Unnamed_11

Genes (290): NASP, AHNAK2, TUBAL3, PFKL, ATP6V1A, HEBP1, DDB1, CSE1L, BPGM, LXN, CCT4, KRT17, HBA1, SDCCAG8, KRT6B, ATP7A, MTAP, PDCD6IP, VAC14, HSPA8, FBXO30, GSS, CAP1, VCP, DNM2, DPP3, PSMD11, MAP3K5, IDE, FAT3, GOT1, STOM, PSMC5, TSN, RPL10A, PSMA3, NAXE, AP2B1, PSMB7, TXNL1, CCT7, COPS6, HSP90AA1, CA1, GLRX, LDLRAD4, PSMC2, H2AC21, ADSL, NQO2, HMBS, CLTC, TGFB2, RUVBL1, PSMA4, GSR, GDI1, RHAG, NAP1L4, IPO7, NUDT5, FBXO7, ALDOA, GPX1, RAB3GAP2, MIF, SLC2A1, PFKM, PRPS1, GGACT, UBE2O, NDUFS1, RAB39A, CAND1, HBB, NDRG3, FLOT2, PSMA7, TTN, FASN, GPI, PRDX2, RABGEF1, DHRS11, VCL, CCT6A, MDH1, ANXA1, CLU, NSF, STIP1, RUVBL2, CUL5, ANK1, MPP1, PEPD, ARG1, KRT1, PPP2R1A, PPCDC, PSME1, KRT10, NIF3L1, PAFAH1B2, PSMB1, MYH9, YWHAE, LDHA, KRT8, CMPK1, PSMC1, XPO7, COL12A1, IPO9, GMPR, PSMB2, ARHGEF12, TNXB, CAB39, UROD, PSMC6, CAT, BLMH, ALB, COPS4, PIP4K2A, PSMD10, HPRT1, TXN, PPIA, BLVRB, HGS, PSMD14, GSTO1, COPS2, ALDH9A1, PRDX1, PSMA1, PARK7, APEH, HSPA6, CSNK1A1, UBR4, SERPIND1, EPS15L1, ACP1, USP9X, RAD23A, TXNRD1, UBA1, PREP, EPB41, XPNPEP1, RNF123, TGM2, TPP2, CA2, THOP1, AHSP, GSTP1, TPM1, ENDOD1, CCS, COPS5, ACTB, PGK1, PSMD2, RAB5B, PPA1, KRT9, DMTN, FN1, RAP2B, BLVRA, RPIA, DOCK11, GAPDH, PSMF1, HAGH, EGLN2, RTN4, PSMD3, HEPACAM, PPP2CB, ELOB, TALDO1, PSMD6, SPTB, TCP1, TKT, USP5, GCLC, DIAPH1, H4C1, NBAS, ESD, VAT1, PKM, ADD1, SLC4A1, ALDH1A1, STK17B, HSPA2, PAICS, HSP90AB1, EIF2B2, CAPN1, PSMD12, PARP3, HSPB1, SPTA1, PPP2CA, SELENBP1, HBD, COPS3, GLOD4, FABP5, CBR1, KRT2, PSMA6, MAN2C1, PSMB4, CAPNS1, TP53I3, CPPED1, IST1, USP14, PSMD1, PSMA5, NAPRT, ACLY, ATP6V1E1, HBG2, KATNAL2, CCT5, PITHD1, CCT3, AP2A1, XPO1, OXSR1, MTHFD1, DDI2, ALDH16A1, SERPINB1, ADD2, TMOD1, AHCY, VTA1, ENO1, PSMB5, OLA1, SHOC2, CCT2, MIS18A, LDHB, DST, SOD1, PSMB3, YWHAG, PSMB6, PNP, ALAD, YWHAZ, GDI2, STX7, CCT8, AHCYL1, RP2, UGP2, DNPEP, S100A4, NPEPPS, PSMA2, SCFD1, PRKAR1A, KRT5, TXNDC17, PRDX6, ATIC, P4HB, PRKACA, KPNB1, PSMD7, EPB42, GLO1, DCXR, TPI1, HBG1, ATP5F1B, NUTF2
Column: elife-92990-fig4-data1.xlsx-Data_S3_LiP-MS_Exp_2-Unnamed_11

Paper: PMC11230628
